Paper: PMC8436595
Source: Rummagene, which extracts columns of genes from supplementary tables. Genes are given as human symbols even where the study used another organism, and not in the table's order.

Column: v1.xml-Table_3-Target
Genes (6): IL6, MMP1, PTEN, ITGB1, MMP13, MMP3
